Paper: PMC11081587
Gene lists read by software from the paper's tables and supplementary files (Rummagene). Names were converted to human gene symbols, whatever the organism studied; row order is not kept.

Column: medi-103-e38076-s001.xlsx-Sheet1-Gene
Genes (50): RHEX, SLC19A2, NR5A2, FBXO2, NHSL3, EPS8L2, H2BC18, ADCY10, KIAA0040, PRAP1, UBE2T, ARHGEF16, ARL5B, CSF3R, H6PD, ZNF33B, BLNK, TMEM63A, ABL2, DTL, PAQR7, FNDC5, CD2, DIP2C, HHAT, CAMK2G, ASPM, ZWINT, CYP2C19, SLC68A1, RET, TGFBR3, KRTAP5-2, PTCH2, IGSF3, IVNS1ABP, RPS6KA1, SLC5A9, ELOVL1, PIGC, OXCT2, S100A9, CD247, FMO1, FCAMR, P4HA1, PHYHIPL, MACROH2A2, ELAPOR1, NAMPT
